Gene lists read by software from the paper's tables and supplementary files (Rummagene). Names were converted to human gene symbols, whatever the organism studied; row order is not kept.

Genes (29): CSGALNACT2, DSEL, TGDS, B3GALT6, CSGALNACT1, CHPF, PAPSS2, CHSY1, DSE, BPNT2, SLC26A2, PAPSS1, SLC10A7, EXTL2, XYLT1, EXTL3, B3GAT3, SLC35D1, SLC35A3, CHPF2, FAM20B, CHST14, CHST11, XYLT2, CANT1, B4GALT7, TMEM165, EXTL1, CHST3
Column: fgene-12-642097.nxml--Unnamed_0
Caption: biosynthesis is a complex process implicating the action of multiple enzymes (Figures 2, 3, **Table 2**)  GAG biosynthesis enzymes implicated in defects observed in patient samplesLinkerXYLT1XYLT2FAM20BB4GALT7B3GALT6B3GAT3CS/DS chain elongationCSGALNACT1CSGALNACT2CHSY1CHPFCHPF2DSEDSELHS chain elongationEXTL1EXTL2EXTL3EXT1/EXT2SulfationSLC26A2PAPSS1PAPSS2SLC35B2 (PAPST1)SLC35B2 (PAPST2)CHST3CHST11CHST14IMPAD1Transporter or otherSLC35D1SLC35A3SLC10A7CANT1TGDSTMEM165

Paper: PMC8242584
